Paper: PMC8913959
Source: Rummagene, which extracts columns of genes from supplementary tables. Genes are given as human symbols even where the study used another organism, and not in the table's order.

Column: main.nxml--Unnamed_0
Caption: differ between the CON and the PF hens at 34 wk of age (Table **6**)  Large yellow follicle numbers (LYF), hierarchical follicle weight, hierarchical follicle diameters of breeder hens on precision feeding (PF), and conventional daily-restricted (CON) feeding treatments at 34 wk of ageLYF (n) > 10 mmHierarchical follicle weight, gF1F2F3F4F5F6F7
Genes (5): ATP5PF F2 F3 F5 F7
